Paper: PMC12581659
Gene lists read by software from the paper's tables and supplementary files (Rummagene). Names were converted to human gene symbols, whatever the organism studied; row order is not kept.

Column: jciinsight-10-180655-s029.pdf-2-Unnamed_0
Genes (5): RIPK1, MLKL, SPOP, TRIM24, RIPK3
